Paper: PMC6670220
Source: Rummagene, which extracts columns of genes from supplementary tables. Genes are given as human symbols even where the study used another organism, and not in the table's order.

Column: 13046_2019_1330_MOESM5_ESM.doc-0-Gene
Caption: with TRIzol reagent (TaKaRa, China). qRT-PCR was performed using the PrimeScript RT Reagent Kit (#RR03**5**)  Table S1. Primer Sequences Used for Real-time PCR (5′ to 3′). (DOC 31 kb)
Genes (7): MMP3 CTNNB1 MMP7 RUNX1 MMP9 GAPDH MMP14
